Paper: PMC11429952
Source: Rummagene, which extracts columns of genes from supplementary tables. Genes are given as human symbols even where the study used another organism, and not in the table's order.

Column: brainsci-14-00887.nxml-Table_2-Unnamed_0
Genes (6): EXOSC1 EXOSC10 EXOSC2 EXOSC6 EXOSC8 EXOSC9
